Paper: PMC3762730
Gene lists read by software from the paper's tables and supplementary files (Rummagene). Names were converted to human gene symbols, whatever the organism studied; row order is not kept.

Column: pone.0073288.s005.xls-table_S2_hypermethylated-Unnamed_5
Caption: distance of 3 bp next to the cytosine analyzed on the array were identified (**Tables S2**)  Loci aberrantly methylated in AIS compared to controls. List of genes and CpG loci aberrantly methylated in AIS as compared to normal controls. AR target genes identified using GATHER are indicated in blue.(XLS)  Click here for additional data file
Genes (23): MGMT MSX1 OXER1 ANPEP ADPRHL1 IFT140 NGF NEBL SLC10A6 RAI2 PLEC MARCHF10 GPR157 FOXO1 BTBD2 CLIC1 KRT6A MXI1 C1orf87 EPCAM SLAMF8 SERPINF1 F10

Column: pone.0073288.s005.xls-table_S2_hypomethylated-loci_hypomethylated_in_AIS
Genes (118): ZSCAN31 ARHGAP15 RABEP1 PEG3 GPR31 SLITRK4 MEST TFDP3 IL36G KLK8 PCDHB7 ABCF1 CYP4F11 MYH1 EPB41L2 GPR174 ZNF266 ACTL6A NAT2 KCNK17 FEZ2 ZP4 PHF3 SH2D3C VCX CGA UGT8 KRTAP15-1 RBFOX1 CHM CCL8 TBX19 PRPS1 PCDHB4 TRAP1 CKB TGIF2LX PDCD6IP C6orf118 CALCB LYZL2 HSD17B4 SERPINA4 PI4K2B CAT C14orf119 APP XAGE3 MYH4 ZNF610 BPIFB3 TTLL2 KDM1A LRRC39 PGBD5 MS4A2 UBE4A KRTAP11-1 FANCD2OS BPIFA3 LACTB2 TMEM230 KRTAP10-8 FNDC7 OTOA PIPOX ZNF24 SLCO1C1 UMOD ZNF449 OFD1 TFF3 GARNL3 EPG5 MS4A5 SLC6A18 SPACA3 KRT85 GPR141 MAT1A TRMO CLRN3 SRD5A1 LANCL3 FCGR1A RBMXL2 GNAS GUCA1A KRT4 CR1 SUMO2 NUDCD3 NRTN PDYN ZIM2 LGI1 SH2D1B NEUROG2 TLK2 DPEP3 UGT3A1 DCC CHST15 ZNF264 AHSG GRIN1 ARPC2 DPPA2 NGEF ADGRF5 EDAR RTN4 PLA2G2D TNP1 MRTO4 ZNF583 DTD2 TFF2

Column: pone.0073288.s005.xls-table_S2_hypomethylated-Unnamed_6
Genes (59): DPPA2 VCX BPIFB3 GPR31 EDAR SH2D3C PLA2G2D EPG5 LGI1 MYH4 TFF2 NGEF TFF3 KRT85 CHST15 PI4K2B DTD2 NUDCD3 SERPINA4 CALCB PHF3 GPR174 MYH1 KRT4 TRMO RBMXL2 TBX19 PIPOX GPR141 CCL8 FNDC7 TFDP3 ZNF264 KRTAP11-1 AHSG NAT2 MAT1A CKB C6orf118 OTOA TNP1 SPACA3 HSD17B4 UGT3A1 GUCA1A PGBD5 IL36G LRRC39 SH2D1B PCDHB4 UBE4A ZNF24 SLITRK4 TRAP1 NEUROG2 PDYN CLRN3 ARHGAP15 NRTN

Column: pone.0073288.s005.xls-differentially_methylated_loci-Supplementary_table_S2_List_of_genes_and_CpG_loci_aberrantly_methylated_in_AIS_as_compared_to_normal_controls
Genes (153): TFDP3 VCX TNP1 BTBD2 RAI2 TMEM230 FEZ2 SRD5A1 ZIM2 DPPA2 NUDCD3 AHSG MS4A2 DTD2 DCC SERPINA4 PDYN FOXO1 ZNF449 ARHGAP15 SH2D3C CHST15 LACTB2 SBSN TLK2 PRPS1 UGT3A1 PDCD6IP NEIL1 CALCB ZNF610 ZNF24 APOD FCGR1A TBX19 MYH4 NRTN ABCF1 PIPOX MRTO4 BPIFA3 C1orf87 SERPINF1 TRMO ZP4 CLIC1 PLA2G2D OXER1 PCDHB4 ACTL6A SUMO2 ZNF583 GARNL3 SLAMF8 XAGE3 TGIF2LX MARCHF10 RABEP1 MIEF2 F10 CHM PEG3 KRT6A MGMT GNAS CKB CLRN3 CCL8 PECAM1 ADPRHL1 ARPC2 CHMP1A UGT8 HSD17B4 ZNF266 OTOA PGBD5 CAT ZNF264 WIPF1 TTLL2 APP SLC6A18 PI4K2B CGA ADGRF5 FNDC7 KCNK17 NEBL OFD1 KDM1A KRT4 MAT1A ZSCAN31 C6orf118 SLCO1C1 ANPEP UMOD SPACA3 STON1 KRTAP15-1 NGF PCDHB7 TRAP1 RBFOX1 UBE4A EPG5 CR1 C14orf119 RTN4 MEST LRRC39 NEUROG2 NGEF SH2D1B CYP4F11 GPR157 BPIFB3 GPR31 EPCAM EPB41L2 MS4A5 LGI1 IL36G PTPA TMEM204 FANCD2OS KRT85 SLC10A6 LYZL2 MYH1 GPR174 PHF3 KRTAP11-1 KLK8 FUT3 NAT2 AGRP KCNK7 RBMXL2 DPEP3 MSX1 TFF2 KRTAP10-8 GUCA1A MXI1 SLITRK4 EDAR PLEC GRIN1 GPR141 TFF3 LANCL3

Column: pone.0073288.s005.xls-differentially_methylated_loci-Unnamed_4
Genes (81): NUDCD3 CALCB CCL8 FNDC7 CLRN3 MSX1 CKB TBX19 UGT3A1 GPR141 PLEC PI4K2B KRT85 F10 SLITRK4 EPG5 SERPINA4 VCX EPCAM KRT4 LRRC39 SERPINF1 RAI2 ZNF24 SLC10A6 KRTAP11-1 NEBL UBE4A PIPOX RBMXL2 PCDHB4 TRMO FOXO1 PHF3 SH2D1B OTOA CHST15 NEUROG2 CLIC1 SH2D3C MGMT OXER1 DPPA2 GPR174 MAT1A ADPRHL1 SPACA3 TFF2 GPR157 C1orf87 C6orf118 ZNF264 NRTN KRT6A SLAMF8 PLA2G2D TFDP3 GPR31 MYH1 GUCA1A LGI1 AHSG TRAP1 BTBD2 PGBD5 NGF PDYN DTD2 NAT2 ANPEP ARHGAP15 IFT140 BPIFB3 MYH4 EDAR NGEF IL36G HSD17B4 TNP1 MXI1 TFF3

Column: pone.0073288.s006.xls-table_S3-Supplementary_table_S3_List_of_genes_and_CpG_loci_characterized_by_a_high_variation_in_the_DNA_methylation_pattern_in_AIS_as_compared_to_normal_controls_n_75
Caption: bp next to the cytosine analyzed on the array were identified (Tables S2 and **S3**)  Loci characterized by high variation in DNA methylation patterns in AIS compared to controls. List of genes and CpG loci characterized by a high variation in the DNA methylation pattern in AIS as compared to normal controls (n = 75).(XLS)  Click here for additional data file
Genes (69): GPRC5A SRPX SLC1A2 MXRA5 KRT6A TAGAP KRT82 PYCARD ZC3H11A TMEM204 FMO2 PDXK MRPS21 SEMA3B CAPN3 CDK11A MMP11 PLAC1 C3orf22 SCOC CAMK4 IL16 CCL13 GNRH2 PYGO1 SYNPO PPM1M NGEF RBFA MFRP P2RX6 MGMT LZTS1 CCN4 DPPA3 AMBP JDP2 HOXA5 KCNQ1 SLURP1 CLDN15 TSC22D3 MAP1A ENTPD3 CA2 UTP25 CROT PMEPA1 DYNLT5 MGAT1 AATF AGPAT2 NDST4 ALDH1A3 TTC12 TRIM40 ZFP41 DEFA1 SLC17A4 NR1H4 CCL8 ANKMY2 VXN FUT1 LGI1 WDR44 TSPAN16 SUSD1 RFLNA

Column: pone.0073288.s006.xls-table_S3-Unnamed_5
Genes (40): SLC17A4 FGFBP2 AMBP TRIM40 MXRA5 ENTPD3 LGI1 PYGO1 FMO2 UTP25 RFLNA ALDH1A3 GPRC5A NDST4 MAP1A CAMK4 MMP11 TEX26 IFT140 LZTS1 HOXA5 DPPA3 DYNLT5 PLAC1 CCL13 AATF WDR44 MGMT SLURP1 TSPAN16 TSC22D3 CLDN15 ZFP41 RBFA NGEF KRT6A PDXK KRT82 SLC1A2 ZC3H11A
